Gene lists read by software from the paper's tables and supplementary files (Rummagene). Names were converted to human gene symbols, whatever the organism studied; row order is not kept.

Genes (5): CCL2 IL10 IL17A IL27 IL6
Column: DataSheet_2.xlsx-Suplementary5-Unnamed_1; DataSheet_2.xlsx-Suplementary6-Unnamed_1
Caption: Click here for additional data file

Paper: PMC8160380
